Paper: PMC6202806
Source: Rummagene, which extracts columns of genes from supplementary tables. Genes are given as human symbols even where the study used another organism, and not in the table's order.

Column: 12967_2018_1667_MOESM1_ESM.docx-0-Immune_factor_detection_rate
Caption: of 34 were detected over the lower limit of quantification in all samples (IL-8, IP-**1**)  Additional file 1: Table S1. Detection rates of immune factors in samples with and without sub-clinical mastitis, by HIV group. This table compares the detection rates of immune factors measured in mature breast milk samples with and without sub-clinical mastitis, separately for samples from HIV-infected and HIV-uninfected women. There were no detection rate differences between samples with and without SCM in samples from HIV-infected women. In comparison, in samples from HIV-uninfected women, interferon-α, interferon-γ, interleukin-4, α-defensin, Tumor Necrosis Factor-α and interleukin-6 were more frequently detected in samples with SCM compared to samples without SCM
Genes (18): B2M CCL2 CCL5 CRP CXCL10 CXCL9 EPO IL10 IL13 IL15 IL17A IL2 IL4 IL5 IL6 IL7 LBP SLPI

Column: 12967_2018_1667_MOESM3_ESM.docx-0-Unnamed_0; 12967_2018_1667_MOESM4_ESM.docx-0-1
Caption: plasma HIV viral load, CD4 count or breast milk HIV RNA (see Additional file **3**)  Additional file 3: Table S3. Correlations between breast milk immune factor concentration, HIV plasma parameters and breast milk HIV RNA. This table indicates the Spearman’s non parametric correlations and associated p-values between breast milk soluble immunologic factor concentration and plasma HIV viral load (approximately 6 months after delivery), plasma CD4 count (approximately 6 months after delivery) and breast milk HIV RNA (at the time of breast milk sampling), in samples from HIV-infected women only. There are only a few weak correlations (maximum |ρ| = 0.44)
Genes (11): B2M CCL2 CCL5 CRP CXCL10 CXCL9 EPO IL15 IL7 LBP SLPI
